Paper: PMC4554719
Gene lists read by software from the paper's tables and supplementary files (Rummagene). Names were converted to human gene symbols, whatever the organism studied; row order is not kept.

Column: v1.xml-Table_2-Unnamed_1
Genes (25): ADCY8, ALLC, ATXN1, BRINP3, CACNB2, CBLN2, CYP19A1, DBH, DPP10, DYM, FAM76B, FFAR4, FRAS1, KCNIP4, MTERF1, MUC21, PCDH17, PKIB, PTPRD, SORCS1, SORL1, TSHZ3, TSPAN13, VAMP2, ZFPM2

Column: v1.xml-Table_3-eQTL-_regulated_gene
Genes (7): CDSN, CEP57, FAM76B, LST1, TMEM107, VAMP2, ZFP57
